Paper: PMC2959047
Gene lists read by software from the paper's tables and supplementary files (Rummagene). Names were converted to human gene symbols, whatever the organism studied; row order is not kept.

Column: 1755-8794-3-44.nxml--20_Genes_up-regulated_following_17AAG_treatment
Caption: found in each cell line, we searched for genes commonly associated to sensitivity to **1**  Molecular signature of 17AAG response in breast cancerGene nameCHORDC1DEDD2HSPA8NUDT9PRDM11UBE2CZFP95ZNF587RGS2CR2DNAJA1HSPA1LMICBRACGAP1ZNF473DNAJB12HSP90AA1PPARBPCCDC12HSPA4L15 Genes down-regulated following 17AAG treatmentPLK3TMEM129IER3CCND1JUNBTSEN2CCDC85BWDR4RFC4PYCRLSHMT2C6orf203MAN1B1NFKBIASFT2D3
Genes (35): DEDD2 CR2 RACGAP1 JUNB NUDT9 MICB RFC4 MAN1B1 IER3 ZNF473 CHORDC1 ZNF587 HSP90AA1 PRDM11 MED1 HSPA1L RGS2 HSPA8 CCND1 TMEM129 TSEN2 MTRES1 SFT2D3 PYCR3 CCDC85B CCDC12 NFKBIA WDR4 DNAJB12 PLK3 UBE2C HSPA4L SHMT2 DNAJA1 ZKSCAN5
